Source: Rummagene, which extracts columns of genes from supplementary tables. Genes are given as human symbols even where the study used another organism, and not in the table's order.

Genes (18): HSPA5, TFRC, HSPB1, GPX4, SAT1, EMC2, SLC1A5, CDKN1A, GLS2, CISD1, NFE2L2, RPL8, FDFT1, FANCD2, SLC7A11, CARS1, NCOA4, ACSL4
Column: pone.0271202.s002.xlsx-Annotation-MyList
Caption: The results of functional enrichment analysis of FRGs in normal tissues are shown in **S1 Table**  The role of FRGs.(XLSX)  Click here for additional data file

Paper: PMC9333299
